Paper: PMC5573125
Source: Rummagene, which extracts columns of genes from supplementary tables. Genes are given as human symbols even where the study used another organism, and not in the table's order.

Column: v1.xml--Human_Gene
Genes (54): ACOXL ADAMTS20 AFG2A ATXN2 BTNL2 CASP3 CD28 CD3E CIITA CRISP1 CRTAM CTLA4 CXCL10 CXCL11 CXCL9 CXCR3 ERBB3 HLA-DQA1 HLA-DQA2 HLA-DQB2 HLA-DRA ICOS IKZF4 IL10RA IL12RB1 IL13 IL15 IL15RA IL2 IL21 IL2RA IL2RB IL4 JAK3 LTA LTB LY6D MCHR2 MICA NCAM1 NOTCH4 NR4A3 PLEC PRDX5 PTPN22 SOCS1 SOX10 STX17 THY1 TNF TRHR TRPS1 TSBP1 ULBP3
